Paper: PMC8635973
Gene lists read by software from the paper's tables and supplementary files (Rummagene). Names were converted to human gene symbols, whatever the organism studied; row order is not kept.

Column: elife-72798-fig6-data3.xlsx-Proteasome_Subunits-Unnamed_2
Caption: Excel file of proteomic analyses of UCH37-associated proteasomes by tandem mass tag (TMT)
Genes (30): PSMA7, PSMB1, PSMB3, PSMC4, PSMD13, PSMB6, PSMD11, PSMD2, PSMC3, PSMD6, PSMC6, PSMA4, PSMD8, PSMB7, PSMA2, PSMA5, PSMC1, PSMD3, PSMA1, PSMD12, PSMD7, PSMD14, PSMC5, PSMB4, PSMA3, PSMB5, PSMB2, PSMA6, PSMD1, PSMC2

Column: elife-72798-fig6-data3.xlsx-PIPs-Unnamed_0
Caption: Excel file of proteomic analyses of UCH37-associated proteasomes by tandem mass tag (TMT)
Genes (17): PSMD4, USP5, RAD23B, UBLCP1, USP15, HUWE1, UBE3C, PSME3, RAD23A, PSME4, DDI2, USP14, ECPAS, PSMD5, PSMG2, VCP, PSME2

Column: elife-72798-fig6-data3.xlsx-PIPs-Unnamed_2
Caption: Excel file of proteomic analyses of UCH37-associated proteasomes by tandem mass tag (TMT)
Genes (22): PSMG2, HUWE1, UBQLN1, UBA52, PSME2, UCHL5, USP15, USP5, VCP, UBE3A, ECPAS, PSME4, RAD23B, DDI2, RAD23A, UBLCP1, PSME3, PSME1, USP14, PSMD10, PSMD5, UBE3C
